Source: Rummagene, which extracts columns of genes from supplementary tables. Genes are given as human symbols even where the study used another organism, and not in the table's order.

Genes (6): IL10, IL18, IL6, RPL32, TANK, TNF
Column: v1.xml-Table_1-Target

Paper: PMC5015433
